Paper: PMC12763901 (part 1 of 2)
Gene lists read by software from the paper's tables and supplementary files (Rummagene). Names were converted to human gene symbols, whatever the organism studied; row order is not kept.

Column: 13048_2025_1875_MOESM4_ESM.xlsx-Table_S1-Table_S1_The_full_list_for_ferropotsis_and_iron_metabolism-related_genes
Genes (1095): A2M ABCA3 ABCB6 ABCB7 ABCC1 ABCC5 ABHD12 ABRAXAS2 ACADM ACADSB ACBD3 ACO1 ACOT1 ACSF2 ACSL1 ACSL3 ACSL4 ACTBL2 ACTC1 ACTG1 ACVR1 ACVR1B ACVR2A ACVR2B ADAM23 ADAMTS13 ADHFE1 ADIPOQ ADM AEBP2 AFP AGER AGPAT3 AGPS AGR2 AGR3 AGT AGTR1 AGXT AHCY AHR AIFM2 AIM2 AKR1B1 AKR1C1 AKR1C2 AKR1C3 AKT1 AKT1S1 ALAS2 ALB ALDH1A1 ALDH3A2 ALDOA ALOX12 ALOX12B ALOX15 ALOX15B ALOX5 ALOXE3 ALPP ALS2 ALYREF AMDHD1 AMN ANGPTL7 ANKAR ANO6 ANPEP ANXA1 ANXA2 AP1S1 AP4S1 AP5M1 APOB APOE APP AQP3 AQP5 AQP8 AR ARF6 ARID2 ARNT ARRDC3 ARSB ASAH2 ASNS ATF2 ATF3 ATF4 ATG13 ATG16L1 ATG3 ATG4D ATG5 ATG7 ATM ATOH8 ATOX1 ATP13A2 ATP4A ATP5F1A ATP5F1B ATP5MC3 ATP6AP1 ATP6V0A2 ATP6V0D1 ATP6V1A ATP6V1G1 ATP6V1G2 ATP7A ATP7B ATXN2 AURKA AXIN1 B2M BACH1 BANF1 BAP1 BAX BCAT2 BCS1L BDH2 BECN1 BEX1 BGLAP BID BIRC3 BLMH BLVRB BLZF1 BMAL1 BMP1 BMP2 BMP4 BMP6 BMP7 BMPR1A BMPR1B BMPR2 BNIP3 BOLA2 BOLA2B BPGM BRAF BRCA2 BRD2 BRD3 BRD4 BRD7 BRDT BRIP1 BRPF1 BTBD9 BTN1A1 C11orf58 C19orf12 C1D C2 CA9 CACNA2D3 CALR CAMKK2 CAPG CARMIL1 CARS1 CASP3 CAT CAV1 CBR1 CBS CBX3 CCDC6 CCK CCL17 CCL2 CCND1 CCT3 CCT4 CCT5 CCT6A CCT8 CD163 CD44 CD63 CD82 CD86 CDC14A CDC25A CDC42BPA CDCA3 CDH1 CDK1 CDKN1A CDKN2A CDO1 CEBPA CEBPB CEBPG CELF2 CFH CFL1 CFTR CGAS CHAC1 CHIT1 CHMP1A CHMP2B CHMP5 CHMP6 CHP1 CIAO1 CIAO2A CIAO2B CIAO3 CIAPIN1 CIRBP CISD1 CISD2 CISD3 CKB CLTRN CMAS CNBP CNR2 CNTNAP4 COASY COPZ1 COTL1 COX15 COX4I2 CP CPEB1 CREB1 CREB3 CREB3L3 CREB5 CRP CS CSN2 CTNNB1 CTSB CTSD CUBN CUL1 CX3CR1 CXCL10 CXCL12 CXCL2 CXCL8 CXCR4 CYB561 CYB561A3 CYB561D1 CYB561D2 CYB5R1 CYBB CYBRD1 CYC1 CYCS CYGB CYP1A2 CYP4F8 DAZAP1 DBH DCAF17 DCAF7 DCTN1 DDHD1 DDIT3 DDIT4 DDR2 DECR1 DGUOK DHODH DHX9 DLD DLL1 DLST DNAJB6 DPEP1 DPP4 DPP6 DPYSL2 DRD4 DRD5 DUOX1 DUOX2 DUSP1 DUT ECH1 EDN1 EED EGFR EGLN1 EGLN2 EGR1 EHMT2 EIF2AK4 EIF2S1 EIF4A1 EIF4G1 ELANE ELAVL1 ELN ELOVL5 EMC2 ENO2 ENO3 ENPP2 EPAS1 EPO EPOR ERCC2 ERFE ERH ESR2 ETV4 EWSR1 EZH2 F2 F3 FA2H FABP4 FADS1 FADS2 FAH FAM120A FANCD2 FAR1 FAS FASLG FASN FBXL5 FBXW7 FCGRT FECH FER FGF21 FGF23 FGF6 FGGY FH FHOD3 FIG4 FLCN FLT1 FLT3 FN1 FNDC5 FOXO4 FSCN1 FTH1 FTL FTMT FURIN FXN FZD7 G6PC1 G6PC2 G6PC3 G6PD GABARAPL1 GABARAPL2 GABPB1 GALNT11 GALNT14 GAPDH GATA3 GATA4 GATD3 GBA1 GCH1 GCLC GCNT2 GDF15 GDF2 GFAP GHR GJA1 GJB2 GLRX GLRX3 GLRX5 GLS2 GLUL GNAS GNB3 GOT1 GP2 GPAT4 GPER1 GPHRA GPI GPT GPT2 GPX2 GPX4 GRIA3 GSK3B GSTM1 GSTP1 GSTZ1 GTPBP1 GYPE H2AC1 H2AC21 H2BC11 HADHA HAMP HAO1 HAVCR1 HBA1 HBB HBG1 HBS1L HCAR1 HDDC3 HELLS HEPH HEPHL1 HERC2 HERPUD1 HFE HHIPL2 HIC1 HIF1A HILPDA HIRA HIRIP3 HJV HLA-A HLA-B HLA-DRB1 HMGB1 HMGN1 HMOX1 HMOX2 HNF4A HNRNPA3 HNRNPD HNRNPL HNRNPM HP HPX HRAS HSCB HSD17B11 HSD17B13 HSF1 HSP90B1 HSPA4 HSPA5 HSPA9 HSPB1 IDH1 IDH2 IDO1 IFNA1 IFNA10 IFNA13 IFNA14 IFNA16 IFNA17 IFNA2 IFNA21 IFNA4 IFNA5 IFNA6 IFNA7 IFNA8 IFNG IFNL3 IGF2 IGL IL10 IL17A IL1A IL1B IL3 IL33 IL6 IL6R IL6ST IMMP2L IMMT INS INTS2 IREB2 IRF1 IRF2 IRF3 IRF4 ISCU ITGA10 ITIH3 ITLN1 ITLN2 ITPR2 JAK2 JDP2 JUN JUNB KBTBD3 KDM3B KDM4A KDM5A KDM5C KDM6B KEAP1 KHDRBS1 KIAA1614 KIF20A KLF10 KLF14 KLF2 KLHDC3 KLHL13 KLHL24 KMT2D KRAS KRT7 KSR2 LAMP2 LCE2C LCN2 LDHB LDLR LGMN LIFR LIG3 LIX1L LONP1 LOXL2 LPCAT3 LPIN1 LPL LRFN5 LRPPRC LRRFIP1 LTF LURAP1L LUZP2 LYRM1 LYRM7 MAFG MANEAL MAOB MAP1LC3A MAP3K11 MAP3K14 MAP3K5 MAP3K7 MAP4 MAPK1 MAPK14 MAPK3 MAPK8 MAPK9 MAPKAP1 MARCHF1 MARCHF5 MB MBTPS1 MCOLN1 MDM2 MDM4 MECP2 MEF2C MEIS1 MELTF METTL14 MFN2 MGST1 MIB1 MIB2 MICB MICU1 MIF MIMS2 MIOX MLH1 MLLT1 MLST8 MMD MMP13 MMP3 MMS19 MPC1 MPI MPO MPV17 MR1 MS4A15 MSC MT-CYB MT1G MT3 MTCH1 MTDH MTF1 MTHFR MTOR MUC1 MUC16 MUSK MYB MYC MYCN MYH10 MYH9 MYL2 MYL6B MYT1 MZF1 NAA80 NACA NAMPT NAP1L1 NARF NBN NBPF10 NBPF20 NBPF9 NCF2 NCOA3 NCOA4 NDRG1 NDUFS4 NDUFS7 NEDD4 NEDD4L NEDD9 NEFH NEMP2 NEO1 NF2 NFE2 NFE2L2 NFS1 NFU1 NGB NIPA1 NLRP1 NLRP3 NLRP6 NMBR NME2 NNMT NOLC1 NOS1 NOS2 NOX1 NOX3 NOX4 NOX5 NPPB NQO1 NR1D1 NR1D2 NR1I2 NR2C2 NR4A1 NR4A3 NR5A2 NRAS NRP1 NT5DC2 NUBP1 NUBP2 NUPR1 ODC1 OPTN OSBPL9 OSTM1 OTUB1 OTUD1 OTUD3 OXSR1 P4HB PABPC1 PAH PANK1 PANK2 PANK3 PANK4 PANX1 PANX2 PAQR3 PARK7 PARP1 PARP10 PARP11 PARP12 PARP14 PARP15 PARP16 PARP2 PARP3 PARP4 PARP6 PARP8 PARP9 PCBP1 PCBP2 PCBP3 PCK2 PCSK7 PDIA3 PDIA4 PDIA6 PDK4 PDSS2 PDZK1 PEBP1 PEDS1 PEX10 PEX11B PEX12 PEX13 PEX2 PEX3 PEX6 PFN2 PGD PGK1 PGRMC1 PHB1 PHF21A PHKG2 PICALM PIEZO1 PIGA PIK3C2A PIK3CA PIK3CG PIR PLA2G6 PLIN2 PLIN4 PLXNA4 PML PNPLA2 PNPLA3 POLE POLG POLGARF POM121L12 PON1 PON2 PON3 POR PPARA PPARD PPARG PPARGC1B PPP1R13L PRDX1 PRDX2 PRDX6 PRH2 PRIM2 PRKAA1 PRKAA2 PRKCA PRKN PRNP PROK2 PROM1 PROM2 PRPF40B PRR5 PRRX2 PRTN3 PSAT1 PSMC4 PSMD2 PTBP1 PTEN PTGDS PTGS2 PTH PTHLH PTK2B PTPN18 PTPN6 PTPRD PUS1 QSOX1 RACK1 RARRES2 RB1 RBCK1 RBMS1 RBP1 RELA REN REPIN1 RFX6 RGMA RGMB RGS4 RICTOR RIPK1 RNF31 RPA2 RPL10 RPL13A RPL15 RPL26 RPL30 RPL34 RPL36A RPL38 RPL5 RPL7 RPL8 RPLP0 RPLP2 RPS13 RPS27A RPS3A RPS4X RPS6 RPS7 RPSA RPTOR RRM2 RSL1D1 RSPO3 RTEL1 RTL1 RUFY1 RUFY3 RUNX3 RUVBL1 S100B SAT1 SCD SCG2 SCGN SCO1 SCP2 SDHA SELENOI SELENOS SENP1 SERPINA1 SERPINA2 SERPINA3 SERPINE1 SESN2 SETD1B SETD2 SETX SF3B1 SFXN1 SFXN2 SFXN4 SHMT1 SIAH2 SIRT1 SIRT2 SIRT3 SIRT6 SKOR1 SKP1 SLC11A1 SLC11A2 SLC16A1 SLC17A1 SLC17A5 SLC18A2 SLC1A4 SLC1A5 SLC22A12 SLC25A28 SLC25A31 SLC25A37 SLC25A38 SLC26A4 SLC2A1 SLC2A12 SLC2A14 SLC2A3 SLC2A6 SLC2A8 SLC30A2 SLC30A9 SLC31A1 SLC33A1 SLC38A1 SLC39A1 SLC39A13 SLC39A14 SLC39A4 SLC39A7 SLC39A8 SLC3A2 SLC40A1 SLC46A1 SLC48A1 SLC6A3 SLC7A11 SLC7A5 SMAD4 SMAD7 SMC3 SMG9 SMPD1 SNCA SNRPA SNRPC SNRPD1 SNRPD2 SNRPF SNU13 SNX4 SNX5 SOCS1 SOD1 SOD2 SOSTDC1 SOX2 SP1 SPG11 SQSTM1 SRC SRD5A2 SREBF1 SREBF2 SRF SRI SRPRB SRSF2 SRSF8 SRSF9 SRXN1 SSBP1 SST ST14 STAT1 STAT3 STAT5B STEAP1 STEAP3 STING1 STK11 STMN1 SUGCT SULT4A1 SURF1 SUV39H1 SVEP1 SYP TAB2 TAB3 TAFAZZIN TBC1D5 TBCA TBK1 TERT TEX14 TEX264 TF TFAM TFAP2A TFAP2C TFR2 TFRC TGFB1 TGFBR1 TH THBD TIMM9 TIMP1 TLR4 TM6SF2 TMBIM4 TMEM14C TMPRSS11A TMPRSS6 TMSB4X TMSB4Y TNF TNFAIP3 TNFRSF10A TNFRSF10B TNFRSF1A TNFRSF1B TNFSF10 TNNC1 TNRC6A TOE1 TOPBP1 TOR2A TP53 TP63 TRAF6 TRIB2 TRIB3 TRIM21 TRIM26 TRIM28 TRIM38 TRIM46 TRIM63 TRIM7 TRPV1 TSC1 TSC2 TSC22D3 TTC19 TTPA TTR TUBA1A TUBA4B TUBB4A TUBE1 TUBG1 TXN TXNIP TXNRD1 TYRO3 U2AF1 UBA1 UBC UBE2D3 UBE2E3 UCHL1 UCN3 ULK1 ULK2 UNC13A UQCC1 UQCC2 UQCR10 UQCR11 UQCRB UQCRC1 UQCRC2 UQCRFS1 UROD USF1 USF2 USP11 USP24 USP35 USP44 USP7 VAMP1 VAPA VAPB VCP VDAC2 VDR VEGFA VHL VIM VLDLR VMA12 VMA22 WBP11 WDR45 WIPI1 WIPI2 WNT2 WNT9A WTAP WWTR1 XBP1 XDH XK XPC XRCC1 XRCC3 XRCC5 XRCC6 YAP1 YBX1 YTHDC2 YTHDF1 YTHDF3 YWHAB YWHAE YWHAG YWHAZ YY1AP1 ZEB1 ZFP36 ZFP69B ZFYVE9 ZNF217 ZNF419

Column: 13048_2025_1875_MOESM4_ESM.xlsx-Table_S3-Unnamed_1
Genes (14): AHR ALDH3A2 AP5M1 BMP4 CNR2 HSD17B13 MIB2 PANK3 PAQR3 RB1 SLC1A4 SRSF9 TP53 UQCR10

Column: 13048_2025_1875_MOESM4_ESM.xlsx-Table_S4-Table_S4_Full_SMR_analysis_results_for_cis-eQTLs_and_ovarian_dysfunction_FinnGen_discovery; 13048_2025_1875_MOESM4_ESM.xlsx-Table_S6-Table_S6_Full_SMR_analysis_results_for_cis-eQTLs_and_ovarian_dysfunction_in_the_GCST90079756_cohort_replication
Genes (766): A2M ABCA3 ABCC1 ABCC5 ABHD12 ACADM ACADSB ACBD3 ACO1 ACOT1 ACSF2 ACSL1 ACSL3 ACTG1 ACVR1 ACVR1B ACVR2A ACVR2B ADAM23 ADAMTS13 ADHFE1 ADM AEBP2 AGER AGPAT3 AGPS AHCY AHR AIFM2 AIM2 AKR1B1 AKR1C1 AKR1C2 AKR1C3 AKT1 ALB ALDH1A1 ALDH3A2 ALOX12 ALOX15 ALOX15B ALOX5 ALS2 AMDHD1 AMN ANKAR ANO6 ANPEP ANXA1 ANXA2 AP1S1 AP4S1 AP5M1 APP AQP3 ARF6 ARID2 ARNT ARRDC3 ARSB ASNS ATF3 ATF4 ATG13 ATG16L1 ATG3 ATG4D ATG5 ATG7 ATM ATOH8 ATOX1 ATP13A2 ATP6V0A2 ATP6V0D1 ATP6V1A ATP6V1G1 ATP6V1G2 ATP7B ATXN2 AURKA AXIN1 B2M BACH1 BANF1 BAP1 BAX BCAT2 BCS1L BDH2 BECN1 BGLAP BID BIRC3 BLMH BLVRB BLZF1 BMAL1 BMP1 BMP2 BMP4 BMP6 BMPR1A BMPR2 BNIP3 BPGM BRAF BRCA2 BRD2 BRD3 BRD7 BRIP1 BRPF1 BTBD9 C11orf58 C19orf12 C1D C2 CACNA2D3 CAMKK2 CAPG CASP3 CAT CAV1 CBR1 CBS CBX3 CCDC6 CCL2 CCND1 CCT3 CCT4 CCT5 CCT6A CCT8 CD163 CD44 CD63 CD82 CD86 CDC14A CDC25A CDC42BPA CDH1 CDKN1A CDKN2A CDO1 CEBPA CEBPB CEBPG CELF2 CFH CFL1 CHIT1 CHMP1A CHMP2B CHMP6 CHP1 CIAO1 CIAPIN1 CIRBP CISD1 CISD2 CKB CMAS CNBP CNR2 COASY COPZ1 COTL1 COX15 CREB1 CREB3 CREB3L3 CREB5 CTNNB1 CTSB CTSD CUBN CUL1 CX3CR1 CXCL10 CXCR4 CYB561 CYB561D1 CYB561D2 CYB5R1 CYBRD1 CYC1 CYCS CYGB DBH DCAF17 DCAF7 DCTN1 DDIT3 DDIT4 DECR1 DGUOK DHODH DLD DLL1 DLST DNAJB6 DPP4 DPYSL2 DRD4 DUOX1 DUSP1 DUT ECH1 EDN1 EED EGLN1 EGLN2 EHMT2 EIF2AK4 EIF2S1 EIF4A1 EIF4G1 ELANE ELOVL5 EMC2 ENO2 ENO3 ENPP2 EPAS1 EPOR ERCC2 ERH ESR2 EZH2 FADS1 FADS2 FAH FAM120A FANCD2 FAR1 FAS FASLG FASN FBXL5 FBXW7 FCGRT FECH FER FGGY FHOD3 FIG4 FLCN FLT1 FLT3 FN1 FNDC5 FSCN1 FTH1 FTL FURIN FXN FZD7 G6PC3 GABARAPL1 GABARAPL2 GABPB1 GALNT11 GALNT14 GAPDH GATA3 GCH1 GCLC GCNT2 GDF15 GFAP GLRX GLRX3 GLRX5 GLS2 GLUL GNAS GNB3 GOT1 GPER1 GPHRA GPI GPT2 GPX2 GPX4 GSK3B GSTM1 GSTP1 GSTZ1 GYPE HADHA HBG1 HBS1L HCAR1 HDDC3 HELLS HERC2 HERPUD1 HFE HIC1 HIF1A HILPDA HIRIP3 HLA-A HLA-B HLA-DRB1 HMGB1 HMGN1 HMOX1 HMOX2 HP HPX HRAS HSCB HSD17B11 HSD17B13 HSF1 HSP90B1 HSPA4 HSPA5 HSPB1 IDH1 IDH2 IDO1 IFNG IGF2 IL10 IL1B IL6 IL6R IL6ST IMMP2L IMMT INTS2 IREB2 IRF1 IRF2 IRF3 IRF4 ISCU ITIH3 ITLN1 ITLN2 ITPR2 JAK2 JDP2 JUN JUNB KBTBD3 KDM3B KDM4A KDM5A KDM6B KEAP1 KLF10 KLF2 KLHDC3 KLHL24 KRAS KRT7 LCN2 LDHB LDLR LGMN LIG3 LONP1 LOXL2 LPCAT3 LPIN1 LPL LRPPRC LRRFIP1 LTF LURAP1L LYRM1 LYRM7 MANEAL MAP1LC3A MAP3K11 MAP3K14 MAP3K5 MAP3K7 MAP4 MAPK1 MAPK14 MAPK3 MAPK8 MAPK9 MAPKAP1 MBTPS1 MCOLN1 MDM2 MDM4 MEF2C MEIS1 METTL14 MFN2 MGST1 MIB1 MIB2 MICB MICU1 MIF MIMS2 MLH1 MLLT1 MLST8 MMD MMS19 MPC1 MPI MPO MR1 MSC MT3 MTCH1 MTDH MTF1 MTHFR MTOR MUC1 MUC16 MYB MYC MYH10 MYH9 MYL6B MZF1 NACA NAMPT NAP1L1 NARF NBN NCF2 NCOA3 NDRG1 NDUFS4 NDUFS7 NEDD4 NEDD4L NEDD9 NEFH NEO1 NFE2 NFE2L2 NFU1 NIPA1 NLRP1 NLRP3 NLRP6 NOS2 NQO1 NR1D1 NR1D2 NR1I2 NR2C2 NRAS NRP1 NT5DC2 NUBP1 NUBP2 ODC1 OPTN OSBPL9 OSTM1 OTUB1 OTUD1 OTUD3 OXSR1 PABPC1 PANK1 PANK2 PANK3 PANK4 PANX1 PANX2 PAQR3 PARK7 PARP1 PARP10 PARP11 PARP12 PARP14 PARP15 PARP16 PARP2 PARP3 PARP4 PARP6 PARP8 PARP9 PCBP1 PCBP3 PCK2 PCSK7 PDIA3 PDIA4 PDIA6 PDK4 PDSS2 PEBP1 PEX10 PEX12 PEX13 PEX2 PEX6 PFN2 PGD PHF21A PHKG2 PICALM PIEZO1 PIK3C2A PIK3CA PIK3CG PLA2G6 PLIN2 PLIN4 PLXNA4 PML PNPLA2 POLE POLG PON2 POR PPARA PPARD PPARG PPP1R13L PRDX1 PRDX2 PRDX6 PRIM2 PRKAA1 PRKCA PRNP PROK2 PROM2 PRR5 PRTN3 PSAT1 PSMD2 PTEN PTGDS PTGS2 PTK2B PTPN18 PUS1 QSOX1 RARRES2 RB1 RBCK1 RBMS1 RELA REPIN1 RGMA RGMB RICTOR RIPK1 RPA2 RPL13A RPL15 RPL30 RPL8 RPLP0 RPLP2 RPS13 RPS3A RPS6 RPS7 RPSA RPTOR RSL1D1 RUFY1 RUFY3 RUNX3 RUVBL1 S100B SCD SCO1 SCP2 SDHA SELENOI SENP1 SERPINA1 SERPINE1 SESN2 SETD2 SETX SF3B1 SFXN1 SFXN2 SFXN4 SHMT1 SIAH2 SIRT1 SIRT2 SIRT3 SIRT6 SKOR1 SKP1 SLC11A1 SLC11A2 SLC16A1 SLC17A5 SLC18A2 SLC1A4 SLC1A5 SLC25A28 SLC25A37 SLC25A38 SLC2A1 SLC2A14 SLC2A3 SLC2A6 SLC2A8 SLC30A9 SLC31A1 SLC33A1 SLC38A1 SLC39A1 SLC39A13 SLC39A14 SLC39A4 SLC39A8 SLC3A2 SLC40A1 SLC46A1 SLC48A1 SLC7A11 SLC7A5 SMAD4 SMAD7 SMC3 SMG9 SMPD1 SNCA SNRPA SNRPC SNRPD2 SNRPF SNX4 SNX5 SOCS1 SOD1 SP1 SPG11 SQSTM1 SRC SREBF1 SRF SRI SRPRB SRSF2 SRSF9 ST14 STAT1 STAT3 STAT5B STEAP3 STK11 STMN1 SUGCT SURF1 TAB2 TBC1D5 TBCA TBK1 TEX14 TEX264 TF TFAM TFR2 TFRC TGFBR1 THBD TIMM9 TLR4 TMBIM4 TMEM14C TMPRSS6 TNF TNFAIP3 TNFRSF10A TNFRSF10B TNFRSF1A TNFRSF1B TNFSF10 TNNC1 TNRC6A TOPBP1 TOR2A TP53 TP63 TRAF6 TRIB2 TRIB3 TRIM21 TRIM26 TRIM28 TRIM38 TRIM46 TRIM7 TRPV1 TSC1 TTC19 TUBA1A TUBB4A TUBE1 TXN TXNRD1 U2AF1 UBC UBE2E3 UCHL1 ULK1 ULK2 UQCC1 UQCC2 UQCR10 UQCRB UQCRC1 UQCRC2 UROD USF1 USF2 USP24 USP35 USP44 USP7 VAMP1 VAPA VAPB VCP VDAC2 VDR VEGFA VHL VIM VLDLR VMA12 VMA22 WBP11 WIPI1 WIPI2 WTAP XBP1 XPC XRCC1 XRCC3 XRCC5 XRCC6 YTHDC2 YTHDF3 YWHAB YWHAE YWHAG YWHAZ YY1AP1 ZEB1 ZFP69B ZFYVE9 ZNF217 ZNF419

Column: 13048_2025_1875_MOESM4_ESM.xlsx-Table_S4-Unnamed_2
Genes (771): A2M ABCA3 ABCC1 ABCC5 ABHD12 ACADM ACADSB ACBD3 ACO1 ACOT1 ACSF2 ACSL1 ACSL3 ACTG1 ACVR1 ACVR1B ACVR2A ACVR2B ADAM23 ADAMTS13 ADHFE1 ADM AEBP2 AGER AGPAT3 AGPS AHCY AHR AIFM2 AIM2 AKR1B1 AKR1C1 AKR1C2 AKR1C3 AKT1 ALB ALDH1A1 ALDH3A2 ALOX12 ALOX15 ALOX15B ALOX5 ALS2 AMDHD1 AMN ANKAR ANO6 ANPEP ANXA1 ANXA2 AP1S1 AP4S1 AP5M1 APP AQP3 ARF6 ARID2 ARNT ARRDC3 ARSB ASNS ATF3 ATF4 ATG13 ATG16L1 ATG3 ATG4D ATG5 ATG7 ATM ATOH8 ATOX1 ATP13A2 ATP6V0A2 ATP6V0D1 ATP6V1A ATP6V1G1 ATP6V1G2 ATP7B ATXN2 AURKA AXIN1 B2M BACH1 BANF1 BAP1 BAX BCAT2 BCS1L BDH2 BECN1 BGLAP BID BIRC3 BLMH BLVRB BLZF1 BMAL1 BMP1 BMP2 BMP4 BMP6 BMPR1A BMPR2 BNIP3 BPGM BRAF BRCA2 BRD2 BRD3 BRD7 BRIP1 BRPF1 BTBD9 C11orf58 C19orf12 C1D C2 CACNA2D3 CAMKK2 CAPG CASP3 CAT CAV1 CBR1 CBS CBX3 CCDC6 CCL2 CCND1 CCT3 CCT4 CCT5 CCT6A CCT8 CD163 CD44 CD63 CD82 CD86 CDC14A CDC25A CDC42BPA CDH1 CDKN1A CDKN2A CDO1 CEBPA CEBPB CEBPG CELF2 CFH CFL1 CHIT1 CHMP1A CHMP2B CHMP6 CHP1 CIAO1 CIAPIN1 CIRBP CISD1 CISD2 CKB CMAS CNBP CNR2 COASY COPZ1 COTL1 COX15 CREB1 CREB3 CREB3L3 CREB5 CTNNB1 CTSB CTSD CUBN CUL1 CX3CR1 CXCL10 CXCR4 CYB561 CYB561D1 CYB561D2 CYB5R1 CYBRD1 CYC1 CYCS CYGB DBH DCAF17 DCAF7 DCTN1 DDIT3 DDIT4 DECR1 DGUOK DHODH DLD DLL1 DLST DNAJB6 DPP4 DPYSL2 DRD4 DUOX1 DUSP1 DUT ECH1 EDN1 EED EGLN1 EGLN2 EHMT2 EIF2AK4 EIF2S1 EIF4A1 EIF4G1 ELANE ELOVL5 EMC2 ENO2 ENO3 ENPP2 EPAS1 EPOR ERCC2 ERH ESR2 EZH2 FADS1 FADS2 FAH FAM120A FANCD2 FAR1 FAS FASLG FASN FBXL5 FBXW7 FCGRT FECH FER FGGY FHOD3 FIG4 FLCN FLT1 FLT3 FN1 FNDC5 FSCN1 FTH1 FTL FURIN FXN FZD7 G6PC3 GABARAPL1 GABARAPL2 GABPB1 GALNT11 GALNT14 GAPDH GATA3 GCH1 GCLC GCNT2 GDF15 GFAP GLRX GLRX3 GLRX5 GLS2 GLUL GNAS GNB3 GOT1 GPER1 GPHRA GPI GPT2 GPX2 GPX4 GSK3B GSTM1 GSTP1 GSTZ1 GYPE HADHA HBG1 HBS1L HCAR1 HDDC3 HELLS HERC2 HERPUD1 HFE HIC1 HIF1A HILPDA HIRIP3 HLA-A HLA-B HLA-DRB1 HMGB1 HMGN1 HMOX1 HMOX2 HP HPX HRAS HSCB HSD17B11 HSD17B13 HSF1 HSP90B1 HSPA4 HSPA5 HSPB1 IDH1 IDH2 IDO1 IFNG IGF2 IL10 IL1B IL6 IL6R IL6ST IMMP2L IMMT INTS2 IREB2 IRF1 IRF2 IRF3 IRF4 ISCU ITIH3 ITLN1 ITLN2 ITPR2 JAK2 JDP2 JUN JUNB KBTBD3 KDM3B KDM4A KDM5A KDM6B KEAP1 KLF10 KLF2 KLHDC3 KLHL24 KRAS KRT7 LCN2 LDHB LDLR LGMN LIG3 LIX1L LONP1 LOXL2 LPCAT3 LPIN1 LPL LRPPRC LRRFIP1 LTF LURAP1L LYRM1 LYRM7 MANEAL MAP1LC3A MAP3K11 MAP3K14 MAP3K5 MAP3K7 MAP4 MAPK1 MAPK14 MAPK3 MAPK8 MAPK9 MAPKAP1 MBTPS1 MCOLN1 MDM2 MDM4 MEF2C MEIS1 METTL14 MFN2 MGST1 MIB1 MIB2 MICB MICU1 MIF MIMS2 MLH1 MLLT1 MLST8 MMD MMS19 MPC1 MPI MPO MR1 MSC MT3 MTCH1 MTDH MTF1 MTHFR MTOR MUC1 MUC16 MYB MYC MYH10 MYH9 MYL6B MZF1 NACA NAMPT NAP1L1 NARF NBN NBPF9 NCF2 NCOA3 NCOA4 NDRG1 NDUFS4 NDUFS7 NEDD4 NEDD4L NEDD9 NEFH NEO1 NFE2 NFE2L2 NFU1 NIPA1 NLRP1 NLRP3 NLRP6 NOS2 NQO1 NR1D1 NR1D2 NR1I2 NR2C2 NRAS NRP1 NT5DC2 NUBP1 NUBP2 ODC1 OPTN OSBPL9 OSTM1 OTUB1 OTUD1 OTUD3 OXSR1 PABPC1 PANK1 PANK2 PANK3 PANK4 PANX1 PANX2 PAQR3 PARK7 PARP1 PARP10 PARP11 PARP12 PARP14 PARP15 PARP16 PARP2 PARP3 PARP4 PARP6 PARP8 PARP9 PCBP1 PCBP3 PCK2 PCSK7 PDIA3 PDIA4 PDIA6 PDK4 PDSS2 PEBP1 PEX10 PEX12 PEX13 PEX2 PEX6 PFN2 PGD PHF21A PHKG2 PICALM PIEZO1 PIK3C2A PIK3CA PIK3CG PLA2G6 PLIN2 PLIN4 PLXNA4 PML PNPLA2 POLE POLG PON2 POR PPARA PPARD PPARG PPP1R13L PRDX1 PRDX2 PRDX6 PRIM2 PRKAA1 PRKCA PRNP PROK2 PROM2 PRR5 PRTN3 PSAT1 PSMD2 PTEN PTGDS PTGS2 PTK2B PTPN18 PUS1 QSOX1 RARRES2 RB1 RBCK1 RBMS1 RELA REPIN1 RGMA RGMB RICTOR RIPK1 RPA2 RPL13A RPL15 RPL30 RPL8 RPLP0 RPLP2 RPS13 RPS3A RPS6 RPS7 RPSA RPTOR RSL1D1 RUFY1 RUFY3 RUNX3 RUVBL1 S100B SCD SCO1 SCP2 SDHA SELENOI SENP1 SERPINA1 SERPINE1 SESN2 SETD2 SETX SF3B1 SFXN1 SFXN2 SFXN4 SHMT1 SIAH2 SIRT1 SIRT2 SIRT3 SIRT6 SKOR1 SKP1 SLC11A1 SLC11A2 SLC16A1 SLC17A5 SLC18A2 SLC1A4 SLC1A5 SLC25A28 SLC25A37 SLC25A38 SLC2A1 SLC2A14 SLC2A3 SLC2A6 SLC2A8 SLC30A9 SLC31A1 SLC33A1 SLC38A1 SLC39A1 SLC39A13 SLC39A14 SLC39A4 SLC39A8 SLC3A2 SLC40A1 SLC46A1 SLC48A1 SLC7A11 SLC7A5 SMAD4 SMAD7 SMC3 SMG9 SMPD1 SNCA SNRPA SNRPC SNRPD2 SNRPF SNX4 SNX5 SOCS1 SOD1 SOD2 SP1 SPG11 SQSTM1 SRC SREBF1 SRF SRI SRPRB SRSF2 SRSF8 SRSF9 ST14 STAT1 STAT3 STAT5B STEAP3 STK11 STMN1 SUGCT SURF1 TAB2 TBC1D5 TBCA TBK1 TEX14 TEX264 TF TFAM TFR2 TFRC TGFBR1 THBD TIMM9 TLR4 TMBIM4 TMEM14C TMPRSS6 TNF TNFAIP3 TNFRSF10A TNFRSF10B TNFRSF1A TNFRSF1B TNFSF10 TNNC1 TNRC6A TOPBP1 TOR2A TP53 TP63 TRAF6 TRIB2 TRIB3 TRIM21 TRIM26 TRIM28 TRIM38 TRIM46 TRIM7 TRPV1 TSC1 TTC19 TUBA1A TUBB4A TUBE1 TXN TXNRD1 U2AF1 UBC UBE2E3 UCHL1 ULK1 ULK2 UQCC1 UQCC2 UQCR10 UQCRB UQCRC1 UQCRC2 UROD USF1 USF2 USP24 USP35 USP44 USP7 VAMP1 VAPA VAPB VCP VDAC2 VDR VEGFA VHL VIM VLDLR VMA12 VMA22 WBP11 WIPI1 WIPI2 WTAP XBP1 XPC XRCC1 XRCC3 XRCC5 XRCC6 YTHDC2 YTHDF3 YWHAB YWHAE YWHAG YWHAZ YY1AP1 ZEB1 ZFP69B ZFYVE9 ZNF217 ZNF419

Column: 13048_2025_1875_MOESM4_ESM.xlsx-Table_S6-Unnamed_2
Genes (770): A2M ABCA3 ABCC1 ABCC5 ABHD12 ACADM ACADSB ACBD3 ACO1 ACOT1 ACSF2 ACSL1 ACSL3 ACTG1 ACVR1 ACVR1B ACVR2A ACVR2B ADAM23 ADAMTS13 ADHFE1 ADM AEBP2 AGER AGPAT3 AGPS AHCY AHR AIFM2 AIM2 AKR1B1 AKR1C1 AKR1C2 AKR1C3 AKT1 ALB ALDH1A1 ALDH3A2 ALOX12 ALOX15 ALOX15B ALOX5 ALS2 AMDHD1 AMN ANKAR ANO6 ANPEP ANXA1 ANXA2 AP1S1 AP4S1 AP5M1 APP AQP3 ARF6 ARID2 ARNT ARRDC3 ARSB ASNS ATF3 ATF4 ATG13 ATG16L1 ATG3 ATG4D ATG5 ATG7 ATM ATOH8 ATOX1 ATP13A2 ATP6V0A2 ATP6V0D1 ATP6V1A ATP6V1G1 ATP6V1G2 ATP7B ATXN2 AURKA AXIN1 B2M BACH1 BANF1 BAP1 BAX BCAT2 BCS1L BDH2 BECN1 BGLAP BID BIRC3 BLMH BLVRB BLZF1 BMAL1 BMP1 BMP2 BMP4 BMP6 BMPR1A BMPR2 BNIP3 BPGM BRAF BRCA2 BRD2 BRD3 BRD7 BRIP1 BRPF1 BTBD9 C11orf58 C19orf12 C1D C2 CACNA2D3 CAMKK2 CAPG CASP3 CAT CAV1 CBR1 CBS CBX3 CCDC6 CCL2 CCND1 CCT3 CCT4 CCT5 CCT6A CCT8 CD163 CD44 CD63 CD82 CD86 CDC14A CDC25A CDC42BPA CDH1 CDKN1A CDKN2A CDO1 CEBPA CEBPB CEBPG CELF2 CFH CFL1 CHIT1 CHMP1A CHMP2B CHMP6 CHP1 CIAO1 CIAPIN1 CIRBP CISD1 CISD2 CKB CMAS CNBP CNR2 COASY COPZ1 COTL1 COX15 CREB1 CREB3 CREB3L3 CREB5 CTNNB1 CTSB CTSD CUBN CUL1 CX3CR1 CXCL10 CXCR4 CYB561 CYB561D1 CYB561D2 CYB5R1 CYBRD1 CYC1 CYCS CYGB DBH DCAF17 DCAF7 DCTN1 DDIT3 DDIT4 DECR1 DGUOK DHODH DLD DLL1 DLST DNAJB6 DPP4 DPYSL2 DRD4 DUOX1 DUSP1 DUT ECH1 EDN1 EED EGLN1 EGLN2 EHMT2 EIF2AK4 EIF2S1 EIF4A1 EIF4G1 ELANE ELOVL5 EMC2 ENO2 ENO3 ENPP2 EPAS1 EPOR ERCC2 ERH ESR2 EZH2 FADS1 FADS2 FAH FAM120A FANCD2 FAR1 FAS FASLG FASN FBXL5 FBXW7 FCGRT FECH FER FGGY FHOD3 FIG4 FLCN FLT1 FLT3 FN1 FNDC5 FSCN1 FTH1 FTL FURIN FXN FZD7 G6PC3 GABARAPL1 GABARAPL2 GABPB1 GALNT11 GALNT14 GAPDH GATA3 GCH1 GCLC GCNT2 GDF15 GFAP GLRX GLRX3 GLRX5 GLS2 GLUL GNAS GNB3 GOT1 GPER1 GPHRA GPI GPT2 GPX2 GPX4 GSK3B GSTM1 GSTP1 GSTZ1 GYPE HADHA HBG1 HBS1L HCAR1 HDDC3 HELLS HERC2 HERPUD1 HFE HIC1 HIF1A HILPDA HIRIP3 HLA-A HLA-B HLA-DRB1 HMGB1 HMGN1 HMOX1 HMOX2 HP HPX HRAS HSCB HSD17B11 HSD17B13 HSF1 HSP90B1 HSPA4 HSPA5 HSPB1 IDH1 IDH2 IDO1 IFNG IGF2 IL10 IL1B IL6 IL6R IL6ST IMMP2L IMMT INTS2 IREB2 IRF1 IRF2 IRF3 IRF4 ISCU ITIH3 ITLN1 ITLN2 ITPR2 JAK2 JDP2 JUN JUNB KBTBD3 KDM3B KDM4A KDM5A KDM6B KEAP1 KLF10 KLF2 KLHDC3 KLHL24 KRAS KRT7 LCN2 LDHB LDLR LGMN LIG3 LONP1 LOXL2 LPCAT3 LPIN1 LPL LRPPRC LRRFIP1 LTF LURAP1L LYRM1 LYRM7 MANEAL MAP1LC3A MAP3K11 MAP3K14 MAP3K5 MAP3K7 MAP4 MAPK1 MAPK14 MAPK3 MAPK8 MAPK9 MAPKAP1 MBTPS1 MCOLN1 MDM2 MDM4 MEF2C MEIS1 METTL14 MFN2 MGST1 MIB1 MIB2 MICB MICU1 MIF MIMS2 MLH1 MLLT1 MLST8 MMD MMS19 MPC1 MPI MPO MR1 MSC MT3 MTCH1 MTDH MTF1 MTHFR MTOR MUC1 MUC16 MYB MYC MYH10 MYH9 MYL6B MZF1 NACA NAMPT NAP1L1 NARF NBN NBPF9 NCF2 NCOA3 NCOA4 NDRG1 NDUFS4 NDUFS7 NEDD4 NEDD4L NEDD9 NEFH NEO1 NFE2 NFE2L2 NFU1 NIPA1 NLRP1 NLRP3 NLRP6 NOS2 NQO1 NR1D1 NR1D2 NR1I2 NR2C2 NRAS NRP1 NT5DC2 NUBP1 NUBP2 ODC1 OPTN OSBPL9 OSTM1 OTUB1 OTUD1 OTUD3 OXSR1 PABPC1 PANK1 PANK2 PANK3 PANK4 PANX1 PANX2 PAQR3 PARK7 PARP1 PARP10 PARP11 PARP12 PARP14 PARP15 PARP16 PARP2 PARP3 PARP4 PARP6 PARP8 PARP9 PCBP1 PCBP3 PCK2 PCSK7 PDIA3 PDIA4 PDIA6 PDK4 PDSS2 PEBP1 PEX10 PEX12 PEX13 PEX2 PEX6 PFN2 PGD PHF21A PHKG2 PICALM PIEZO1 PIK3C2A PIK3CA PIK3CG PLA2G6 PLIN2 PLIN4 PLXNA4 PML PNPLA2 POLE POLG PON2 POR PPARA PPARD PPARG PPP1R13L PRDX1 PRDX2 PRDX6 PRIM2 PRKAA1 PRKCA PRNP PROK2 PROM2 PRR5 PRTN3 PSAT1 PSMD2 PTEN PTGDS PTGS2 PTK2B PTPN18 PUS1 QSOX1 RARRES2 RB1 RBCK1 RBMS1 RELA REPIN1 RGMA RGMB RICTOR RIPK1 RPA2 RPL13A RPL15 RPL30 RPL8 RPLP0 RPLP2 RPS13 RPS3A RPS6 RPS7 RPSA RPTOR RSL1D1 RUFY1 RUFY3 RUNX3 RUVBL1 S100B SCD SCO1 SCP2 SDHA SELENOI SENP1 SERPINA1 SERPINE1 SESN2 SETD2 SETX SF3B1 SFXN1 SFXN2 SFXN4 SHMT1 SIAH2 SIRT1 SIRT2 SIRT3 SIRT6 SKOR1 SKP1 SLC11A1 SLC11A2 SLC16A1 SLC17A5 SLC18A2 SLC1A4 SLC1A5 SLC25A28 SLC25A37 SLC25A38 SLC2A1 SLC2A14 SLC2A3 SLC2A6 SLC2A8 SLC30A9 SLC31A1 SLC33A1 SLC38A1 SLC39A1 SLC39A13 SLC39A14 SLC39A4 SLC39A8 SLC3A2 SLC40A1 SLC46A1 SLC48A1 SLC7A11 SLC7A5 SMAD4 SMAD7 SMC3 SMG9 SMPD1 SNCA SNRPA SNRPC SNRPD2 SNRPF SNX4 SNX5 SOCS1 SOD1 SOD2 SP1 SPG11 SQSTM1 SRC SREBF1 SRF SRI SRPRB SRSF2 SRSF8 SRSF9 ST14 STAT1 STAT3 STAT5B STEAP3 STK11 STMN1 SUGCT SURF1 TAB2 TBC1D5 TBCA TBK1 TEX14 TEX264 TF TFAM TFR2 TFRC TGFBR1 THBD TIMM9 TLR4 TMBIM4 TMEM14C TMPRSS6 TNF TNFAIP3 TNFRSF10A TNFRSF10B TNFRSF1A TNFRSF1B TNFSF10 TNNC1 TNRC6A TOPBP1 TOR2A TP53 TP63 TRAF6 TRIB2 TRIB3 TRIM21 TRIM26 TRIM28 TRIM38 TRIM46 TRIM7 TRPV1 TSC1 TTC19 TUBA1A TUBB4A TUBE1 TXN TXNRD1 U2AF1 UBC UBE2E3 UCHL1 ULK1 ULK2 UQCC1 UQCC2 UQCR10 UQCRB UQCRC1 UQCRC2 UROD USF1 USF2 USP24 USP35 USP44 USP7 VAMP1 VAPA VAPB VCP VDAC2 VDR VEGFA VHL VIM VLDLR VMA12 VMA22 WBP11 WIPI1 WIPI2 WTAP XBP1 XPC XRCC1 XRCC3 XRCC5 XRCC6 YTHDC2 YTHDF3 YWHAB YWHAE YWHAG YWHAZ YY1AP1 ZEB1 ZFP69B ZFYVE9 ZNF217 ZNF419
